Paper: PMC9587226 (part 3 of 3)
Gene lists read by software from the paper's tables and supplementary files (Rummagene). Names were converted to human gene symbols, whatever the organism studied; row order is not kept.

Column: 41467_2022_33806_MOESM5_ESM.xlsx-GALNT7_Glycoproteome-Gene
Caption: clones of the individual GalNAc-T KOs, were subjected to an isobaric labeling-based quantitative glycoproteomics approach**2**  Supplementary Dataset 2
Genes (385): A2ML1, ABCA7, ABCG2, ABI3BP, ADAM10, ADAMTS1, ADAMTS7, ADAMTSL1, ADGRE2, ADM, AGR2, AGRN, ANPEP, APOE, APP, ARB2A, AREG, ARSA, ASPH, ATF6B, AXL, B2M, B3GALT6, B3GNT9, B4GALT3, B4GALT4, B4GALT7, BACE2, BMP1, BMPR1A, BSG, C11orf24, C1GALT1, C1QTNF2, C1RL, C3, C5orf15, CALCRL, CALU, CANX, CCBE1, CCDC134, CCDC47, CCDC80, CCN2, CD164, CD320, CD44, CD46, CD59, CD68, CD9, CDC50A, CDCP1, CDH3, CGREF1, CHPF, CHSY1, CKAP4, CLPTM1, CNPY2, CNPY3, CNTN1, COL12A1, COL17A1, COL18A1, COL4A2, COL5A3, COL7A1, COLGALT1, CPD, CPSF1, CREB3L4, CRELD2, CRIM1, CTC1, CTSC, CTSD, CTSV, CX3CL1, CYB5D2, DAG1, DCBLD1, DCBLD2, DKK1, DKK3, DLGAP5, DMKN, DNAJC15, DSC3, DSE, DSG2, DSG3, EBAG9, EDA2R, EDN1, EFCAB14, EFNB1, EFNB2, EFNB3, EIF2AK3, ENDOD1, EPHA1, EPHA2, ERGIC2, ERGIC3, ERLIN1, ERLIN2, ERP44, EXT2, EXTL2, F11R, F2RL1, F3, FAM3A, FAM3C, FAM47C, FAP, FAT1, FBN2, FCRLA, FGFBP1, FICD, FKBP11, FLRT2, FLRT3, FN1, FSTL1, FUT8, FXYD5, FZD6, GALNT10, GALNT2, GALNT3, GALNT5, GALNT6, GANAB, GAS6, GINM1, GLG1, GNPTAB, GNPTG, GOLIM4, GOLM1, GPC1, GPR107, GPR108, GPR180, GRN, GSN, HEG1, HILPDA, HLA-B, HNRNPC, HPX, HSP90B1, HSPA5, HSPA8, HSPG2, HYOU1, IGF1R, IGF2R, IGFBP2, IGFBP6, IGFBP7, IGSF22, IK, IKBIP, IMPG2, INHBA, ITGA3, ITGA5, ITGA6, ITGAV, ITGB1, ITGB4, JAG1, KIAA0319L, KIAA1549, KIAA2013, KIRREL1, KRT2, KRT5, KRT6B, L1CAM, LACRT, LAMA3, LAMA5, LAMB1, LAMB3, LAMC1, LAMC2, LAMP1, LAMP2, LAMP3, LDLR, LIPG, LMAN1, LMAN2, LRFN3, LRP1, LRP10, LRP11, LRP4, LRP8, LRPAP1, LRRC8D, LSR, LTBP1, LTBP2, LTBP3, LTBR, LYPD3, MAN1A2, MAN1B1, MAN2A1, MANEA, MAVS, MCAM, MCFD2, MEGF8, MESD, MET, MGAT1, MGAT2, MIA3, MINPP1, MMP14, MST1R, MUC1, MXRA5, MYBPC1, NCEH1, NECTIN1, NECTIN2, NENF, NID1, NIPA1, NLGN4X, NOMO2, NOTCH1, NPNT, NRG1, NRP1, NRP2, NTM, NUCB1, NUCB2, OGFOD3, OLFML2A, ORAI3, OS9, P3H1, P3H2, P4HA1, P4HB, P4HTM, PAM, PAPLN, PCDH1, PCSK9, PDIA3, PDIA4, PDIA6, PDPN, PI3, PIGK, PIGX, PLAU, PLTP, PLXNA3, PLXNB1, PLXNB2, PNPLA6, POFUT3, POFUT4, POMGNT2, PRKCSH, PRNP, PROCR, PSAP, PTGFRN, PTGS2, PTHLH, PTK7, PTPRG, PTPRZ1, PTTG1IP, QSOX1, RABGAP1, RFNG, ROBO1, RPN1, RPN2, RTN4RL1, S1PR1, SBSN, SDC1, SDC3, SDC4, SDF2L1, SDF4, SEC61B, SEL1L, SEL1L3, SELENOS, SELENOT, SEMA4B, SERPINB7, SERPINE2, SERPING1, SERPINH1, SIL1, SLC29A1, SLC38A10, SLC39A13, SLC39A6, SLC4A2, SLC9A1, SMO, SMOC1, SPINT1, SPINT2, SPRR1A, SPRR1B, SPRR2D, SPRR3, ST14, ST3GAL3, STIM1, STIM2, STIMATE, SUCO, SUMF2, SUN1, TACSTD2, TAOK3, TAPBP, TENM2, TEX264, TFRC, TGFBR2, TGOLN2, THBS1, THBS2, THSD4, TM2D3, TMCC1, TMED10, TMED2, TMED3, TMED5, TMEM131, TMEM131L, TMEM132A, TMEM161A, TMEM165, TMTC3, TMUB1, TMX4, TNC, TNFRSF10B, TNFRSF10D, TNFRSF21, TNFRSF6B, TNFSF9, TOP6BL, TP53I13, TPST1, TPST2, TRIM36, TXNDC15, TXNDC5, UGGT1, ULBP2, ULBP3, UXS1, VCAN, VLDLR, VWA1, WEE1, XRCC1, XXYLT1, XYLT1, YIPF3

Column: 41467_2022_33806_MOESM5_ESM.xlsx-GALNT7_TargetList-Gene
Caption: clones of the individual GalNAc-T KOs, were subjected to an isobaric labeling-based quantitative glycoproteomics approach**2**  Supplementary Dataset 2
Genes (18): C1GALT1, CCDC47, COL17A1, CTSD, FGFBP1, GALNT5, GSN, LTBP1, LYPD3, MESD, NID1, NUCB2, P3H2, PTHLH, PTPRG, SPRR3, TMED2, ULBP2

Column: 41467_2022_33806_MOESM5_ESM.xlsx-GALNT10_Glycoproteome-Gene
Caption: clones of the individual GalNAc-T KOs, were subjected to an isobaric labeling-based quantitative glycoproteomics approach**2**  Supplementary Dataset 2
Genes (354): A2ML1, ABI3BP, ADAM10, ADAM15, ADAMTS1, ADM, AGR2, AGRN, ANPEP, APLP2, APOE, APP, ARB2A, AREG, ARTN, B2M, B3GALT6, B3GNT9, B4GALT1, B4GALT2, B4GALT3, B4GALT4, B4GALT7, BACE2, BCAP29, BMPR1A, BPNT2, C1GALT1, C5orf15, CALU, CANX, CCDC47, CCN2, CD164, CD320, CD44, CD46, CD59, CD99, CD99L2, CDC42BPA, CDC50A, CDH13, CDH3, CGREF1, CHPF, CHPF2, CHST11, CHST12, CHST15, CHST3, CHSY1, CHSY3, CKAP4, CLN3, CNTN1, COL12A1, COL17A1, COL4A1, COL4A2, COL7A1, COLGALT1, CPD, CRELD2, CRIM1, CST3, CTC1, CTSD, DAG1, DCBLD1, DCBLD2, DKK1, DMKN, DNAH11, DNAJC15, DSE, DSG2, DSG3, ECM1, EFNA1, EFNB1, EFNB2, EFNB3, EPHA1, ERGIC2, ERLIN2, ERP44, EXT2, EXTL2, EXTL3, F11R, F2RL1, F3, FAM174A, FAM20C, FAM3A, FAM3C, FAS, FAT1, FAT2, FBN2, FCRLA, FGFBP1, FGFR3, FICD, FJX1, FKBP11, FKRP, FLRT2, FLRT3, FN1, FSTL1, FUT3, FUT8, FXYD5, GAL3ST4, GALNT10, GALNT11, GALNT14, GALNT2, GALNT3, GALNT5, GALNT6, GALNT7, GASK1B, GCNT1, GINM1, GLCE, GLG1, GNPTAB, GNPTG, GNS, GOLIM4, GOLM1, GOLM2, GPC1, GPC6, GPR107, GPR108, GPR180, GRN, GXYLT1, HBEGF, HEG1, HILPDA, HPX, HS2ST1, HSPA5, HSPG2, HYOU1, IGFBP2, IGFBP6, IGFBP7, IKBIP, IL12RB1, IL17B, IL6ST, ITGA3, ITGA5, ITGA6, ITGB1, ITGB5, JTB, KIAA0319L, KIAA2013, KRT6B, LACRT, LAD1, LAMA3, LAMB1, LAMB3, LAMC2, LAMP1, LAMP2, LAMP3, LARGE2, LDLR, LIPG, LMAN1, LMAN2, LRFN3, LRP1, LRP11, LRP4, LRP8, LRPAP1, LRRC8D, LSR, LTBP1, LTBP2, LTBP3, LTBR, LYPD3, LYSMD3, MAN1A1, MAN1A2, MAN1B1, MANEA, MCFD2, MESD, MGAT1, MGAT2, MGAT4B, MIA3, MMP14, MMP25, MRC2, MUC19, MXRA5, MYO18A, NCOR1, NECTIN2, NENF, NLGN4X, NOMO2, NPC2, NPDC1, NPNT, NRG1, NRP1, NRP2, NSG1, NTM, NUCB1, NUCB2, OLFML2A, OS9, P3H1, P3H2, P4HA1, P4HB, PAM, PARM1, PCSK1N, PDGFA, PDIA3, PDIA6, PDPN, PEX13, PI3, PIGO, PIK3IP1, PLAU, PLTP, PLXNB1, PNPLA6, PODXL, PODXL2, POFUT3, POFUT4, POMC, PPARA, PPIB, PPM1L, PRCP, PRKCSH, PRNP, PSAP, PTHLH, PTPRA, PTPRF, PTPRG, PTPRZ1, QSOX1, RFNG, ROBO1, RPN1, RRBP1, RTN4RL1, RXYLT1, S1PR1, SAP130, SBSN, SDC1, SDC3, SDC4, SDF4, SEL1L, SELENOS, SELENOT, SEMA3F, SEMA4B, SERPINH1, SIL1, SLC29A1, SLC35B2, SLC38A10, SLC39A1, SLC39A10, SLC39A6, SLC39A9, SLC9A1, SMO, SMOC1, SPHK2, SPINT1, SPINT2, SPOCK1, SPRR1A, SPRR1B, ST3GAL3, ST6GAL1, ST6GALNAC1, ST6GALNAC2, STAU1, STIM1, STIMATE, SUCO, SUMF2, SUN1, TACSTD2, TBC1D2, TENM2, TENM3, TENM4, TFRC, TGFBR2, TGOLN2, THBS1, THBS2, THSD4, TM2D3, TMCC1, TMED10, TMED2, TMEM123, TMEM161A, TMEM165, TMTC3, TMUB1, TMX4, TNFRSF10B, TNFRSF10D, TNFRSF21, TOP6BL, TP53I13, TPST1, TPST2, TXNDC11, TXNDC15, TXNDC5, UGGT1, UGGT2, ULBP2, ULBP3, UST, UXS1, VCAN, VLDLR, XRCC1, XXYLT1, XYLT1, XYLT2, YIPF3

Column: 41467_2022_33806_MOESM5_ESM.xlsx-GALNT11_Glycoproteome-Gene
Caption: clones of the individual GalNAc-T KOs, were subjected to an isobaric labeling-based quantitative glycoproteomics approach**2**  Supplementary Dataset 2
Genes (538): A2ML1, ABCA2, ABCA7, ABI3BP, ADAM10, ADAM15, ADAMTS1, ADAMTS7, ADAMTSL1, ADGRF4, ADM, AEBP1, AGR2, AGRN, ALG9, ANGPTL4, ANPEP, APLP2, APMAP, APOE, APP, ARB2A, AREG, ARHGEF19, ARSA, ATF6, ATF6B, ATP1B1, ATRN, AXL, B2M, B3GALNT1, B3GALT6, B3GAT3, B3GNT9, B4GALNT3, B4GALT1, B4GALT3, B4GALT4, B4GALT7, BACE2, BBIP1, BET1, BMP1, BMPR1A, BPNT2, BSG, BST2, C19orf33, C1GALT1, C5orf15, CALCRL, CALU, CANX, CCBE1, CCDC134, CCDC80, CCN1, CCN2, CD164, CD320, CD40, CD44, CD46, CD59, CD68, CD9, CD99, CDC50A, CDCP1, CDH1, CDH13, CDH3, CDSN, CEACAM1, CELSR1, CGREF1, CHPF, CHPF2, CHST12, CHST14, CHST15, CHST3, CHSY1, CHSY3, CKAP4, CLN3, CLPTM1, CLPTM1L, CNPY2, CNPY3, CNTN1, COL12A1, COL17A1, COL18A1, COL4A1, COL4A2, COL7A1, COLGALT1, CPD, CPSF1, CREB3L4, CRELD2, CRIM1, CRY1, CSGALNACT2, CST3, CTSC, CTSD, CX3CL1, CYB5D2, DAG1, DCBLD1, DCBLD2, DDOST, DKK1, DKK3, DMKN, DNAAF5, DNAJC15, DSC3, DSE, DSG2, DSG3, EBAG9, ECM1, EDN1, EFCAB14, EFNA1, EFNB1, EFNB2, EFNB3, EGFR, EIF2AK3, EMB, ENDOD1, ENTPD6, ENTPD7, EPHA1, EPHA2, ERAP1, EREG, ERGIC2, ERGIC3, ERLEC1, ERLIN1, ERLIN2, ERP44, EXT2, EXTL2, EXTL3, F11R, F2RL1, F3, FAM20C, FAM3A, FAM3C, FAP, FAS, FAT1, FAT2, FAT4, FBN2, FCRLA, FGFBP1, FGFR3, FJX1, FKBP11, FKRP, FLRT2, FLRT3, FN1, FSTL1, FUT8, FXYD5, FZD3, FZD6, GAL3ST4, GALNT1, GALNT10, GALNT11, GALNT12, GALNT14, GALNT2, GALNT3, GALNT4, GALNT5, GALNT6, GALNT7, GANAB, GAS6, GASK1B, GCNT1, GGCX, GINM1, GLCE, GLG1, GLT8D1, GNPTAB, GNPTG, GNS, GOLIM4, GOLM1, GOLM2, GORASP2, GPC1, GPR107, GPR108, GPR157, GPR180, GRN, GSN, GXYLT1, GXYLT2, HBEGF, HEG1, HILPDA, HLA-B, HMCES, HNRNPU, HPX, HS2ST1, HS3ST3B1, HS6ST1, HSP90B1, HSPA5, HSPG2, HYOU1, ICAM1, IGF1R, IGFBP2, IGFBP6, IGFBP7, IGSF22, IK, IKBIP, INHBA, ITGA2, ITGA3, ITGA5, ITGA6, ITGAV, ITGB1, ITGB4, ITGB5, ITGB6, JAG1, KIAA0319L, KIAA1549L, KIAA2013, KIRREL1, KRT37, KRT6B, KRTDAP, LACRT, LAD1, LAMA3, LAMA5, LAMB1, LAMB3, LAMC1, LAMC2, LAMP1, LAMP2, LAMP3, LARGE2, LDLR, LFNG, LGALS3BP, LIPG, LMAN1, LMAN2, LNPEP, LRFN2, LRFN3, LRIG1, LRP1, LRP11, LRP12, LRP4, LRP8, LRPAP1, LRRC37A, LRRC8D, LSR, LTBP1, LTBP2, LTBP3, LTBR, LY6E, LYPD3, LYSMD3, MAN1A1, MAN1A2, MAN1B1, MAN2A1, MAN2A2, MAN2B2, MANEA, MANSC1, MATN3, MAVS, MCAM, MCFD2, MEGF8, MEGF9, MESD, MGAT1, MGAT2, MGAT4B, MGAT5, MIA3, MINPP1, MMP14, MMP15, MMP2, MOGS, MPP1, MRC2, MST1R, MUC1, MUC16, MXRA5, NDST1, NECTIN1, NECTIN2, NEK9, NENF, NID1, NIPA1, NLGN4X, NOMO2, NOTCH1, NPC1, NPDC1, NPNT, NRG1, NRP1, NRP2, NSG1, NT5E, NTM, NUCB1, NUCB2, OLFML2A, ORAI3, OS9, P3H2, P4HA1, P4HB, P4HTM, PAM, PCDH1, PCSK1N, PCSK9, PDGFA, PDIA3, PDIA4, PDIA6, PDPN, PEX13, PI3, PIGK, PIGO, PIGX, PIK3IP1, PLAT, PLAU, PLXNB1, PNPLA6, POC1B-GALNT4, PODXL, PODXL2, POFUT3, POFUT4, POMGNT1, POSTN, PPIB, PPM1L, PPP1R17, PRCP, PRKCSH, PRNP, PROM2, PRRT3, PSAP, PTGFRN, PTGS2, PTHLH, PTK7, PTPRA, PTPRF, PTPRG, PTPRZ1, PXYLP1, QSOX1, QSOX2, RFNG, ROBO1, ROR1, RPL24, RPN1, RPN2, RRBP1, RTN4RL1, RXYLT1, S1PR1, SBSN, SCARA3, SDC1, SDC3, SDC4, SDF4, SDK2, SEL1L, SEL1L3, SELENOS, SELENOT, SEMA3F, SEMA4B, SEMA4D, SERINC3, SERPINB2, SERPINE2, SERPINH1, SFRP1, SGCE, SIL1, SIPA1L1, SLC10A3, SLC1A5, SLC22A23, SLC29A1, SLC35B2, SLC37A1, SLC38A10, SLC39A1, SLC39A10, SLC39A13, SLC39A6, SLC39A9, SLC52A3, SLC61A1, SLC9A1, SLC9D1, SMO, SMOC1, SORL1, SPESP1, SPINK5, SPINT1, SPINT2, SPOCK1, SPRING1, SPRR1A, SPRR1B, SPRR3, SSR2, ST14, ST3GAL2, ST3GAL3, ST6GAL1, ST6GALNAC1, ST6GALNAC2, STAU1, STIM1, STIMATE, SUCO, SUMF2, SUN1, SYPL1, TACSTD2, TAOK3, TCTN2, TCTN3, TENM2, TENM3, TFRC, TGFBI, TGFBR1, TGFBR2, TGFBR3, TGOLN2, THBS1, THBS2, THSD4, TICAM2, TM2D3, TM9SF2, TM9SF4, TMED10, TMED2, TMED3, TMED5, TMED7, TMED7-TICAM2, TMED9, TMEM132A, TMEM154, TMEM161A, TMEM165, TMEM230, TMEM248, TMEM44, TMEM59, TMTC3, TMUB1, TMX4, TNC, TNFRSF10B, TNFRSF10D, TNFRSF14, TNFRSF21, TNFRSF6B, TOP6BL, TP53I13, TPP1, TPST1, TPST2, TRUB2, TSKU, TXNDC15, TXNDC5, UGGT1, UGGT2, ULBP2, ULBP3, UQCC4, UST, UXS1, VCAN, XG, XRCC1, XXYLT1, XYLT1, XYLT2, YIPF3, ZRANB3

Column: 41467_2022_33806_MOESM5_ESM.xlsx-GALNT14_Glycoproteome-Gene
Caption: clones of the individual GalNAc-T KOs, were subjected to an isobaric labeling-based quantitative glycoproteomics approach**2**  Supplementary Dataset 2
Genes (456): A2ML1, ABCA7, ABI3BP, ADAM10, ADAM15, ADAMTS1, ADAMTS7, ADAMTSL1, ADM, AGR2, AGRN, ANGPTL4, ANPEP, APLP2, APOE, APP, ARB2A, AREG, ARSA, ARTN, ASPH, ATF6, ATF6B, ATP1B1, ATRN, AUP1, AXL, B2M, B3GALNT1, B3GALT6, B3GNT9, B4GALT1, B4GALT3, B4GALT4, B4GALT5, B4GALT7, BACE2, BCAP29, BMP1, BMPR1A, BPNT2, BSG, C19orf33, C1GALT1, C5orf15, CALU, CANX, CCDC126, CCDC134, CCDC80, CCN1, CCN2, CD320, CD44, CD46, CD59, CD68, CD9, CD99, CD99L2, CDC50A, CDCP1, CDH1, CDH13, CDH3, CGREF1, CHPF, CHPF2, CHST11, CHST12, CHST15, CHSY1, CHSY3, CKAP4, CLN3, CLPTM1, CNPY3, CNTN1, COL12A1, COL17A1, COL4A1, COL4A2, COL7A1, COLGALT1, CPD, CPSF1, CRIM1, CRY1, CST3, CTNS, CTSC, CTSD, CX3CL1, CYB5D2, DAG1, DCBLD1, DCBLD2, DKK1, DKK3, DMKN, DNAJC15, DSCAM, DSE, DSEL, DSG3, EBAG9, EBP, ECM1, EDA2R, EDN1, EFCAB14, EFNA1, EFNB1, EFNB2, EFNB3, EGFR, EIF2AK3, EMB, ENDOD1, ENTPD6, EPHA1, ERAP1, EREG, ERGIC2, ERGIC3, ERLIN2, ERO1A, ERP44, EXT2, EXTL2, F11R, F2RL1, F3, FAM20C, FAM3A, FAM3C, FAS, FAT1, FAT4, FBN2, FCRLA, FGFBP1, FICD, FJX1, FKBP11, FKRP, FKTN, FLRT2, FLRT3, FN1, FSTL1, FUT3, FUT8, FXYD5, FZD6, GAL3ST4, GALNT1, GALNT10, GALNT12, GALNT14, GALNT2, GALNT3, GALNT4, GALNT5, GALNT6, GALNT7, GASK1B, GCNT1, GDF15, GGCX, GINM1, GLCE, GLG1, GLT8D1, GNPTAB, GNPTG, GOLIM4, GOLM1, GOLM2, GORASP2, GPC1, GPC6, GPR107, GPR108, GPR39, GRN, GXYLT1, GXYLT2, H1-7, HEG1, HILPDA, HNRNPU, HS2ST1, HSP90B1, HSPA5, HSPG2, HYOU1, ICAM1, IGF1R, IGF2R, IGFBP2, IGFBP6, IGFBP7, IGSF22, IGSF8, IKBIP, IL15RA, INHBA, ITGA3, ITGA5, ITGA6, ITGAV, ITGB1, ITGB4, ITGB5, ITGB6, JAG1, JTB, KIAA0319L, KIAA2013, KRT5, KRT6B, LAMA3, LAMA5, LAMB1, LAMB3, LAMC1, LAMC2, LAMP1, LAMP2, LAMP3, LARGE2, LDLR, LGALS3BP, LIPG, LMAN1, LMAN2, LNPEP, LRFN3, LRP1, LRP11, LRP12, LRP4, LRP8, LRPAP1, LRRC8A, LRRC8D, LSR, LTBP1, LTBP2, LTBP3, LYPD3, LYSMD3, MAN1A1, MAN1A2, MAN1B1, MAN2A1, MAN2A2, MANEA, MCAM, MCFD2, MEGF8, MEIOC, MESD, MET, MGAT1, MGAT2, MGAT4B, MIA3, MINPP1, MMP14, MOGS, MRC2, MST1R, MUC1, MXRA5, MYDGF, NCLN, NECTIN1, NECTIN2, NENF, NID1, NLGN4X, NOMO2, NPC1, NPC2, NPNT, NRG1, NRP1, NRP2, NSG1, NTM, NUCB1, NUCB2, OLFML2A, OS9, P3H1, P3H2, P4HA1, P4HB, P4HTM, PAM, PDGFA, PDIA3, PDIA4, PDIA6, PDPN, PEX13, PI3, PIGO, PIGX, PLAU, PLD3, PLOD1, PLTP, PLXNB1, PLXNB2, PNPLA6, POC1B-GALNT4, POFUT3, POFUT4, POMC, POMGNT2, PPIB, PPL, PRCP, PRKCSH, PRNP, PSAP, PTGFRN, PTGS2, PTHLH, PTK7, PTPRF, PTPRG, PTPRZ1, PTTG1IP, QPCT, QPCTL, QSOX1, QSOX2, RALGAPA1, RALGAPB, RANBP17, RFNG, ROBO1, RPN1, RPN2, RRBP1, RTN4RL1, RXYLT1, S1PR1, SBSN, SCAP, SDC1, SDC3, SDC4, SDF2L1, SDF4, SEL1L, SEL1L3, SELENOS, SELENOT, SEMA4B, SEMA4D, SERINC3, SERPINB2, SERPINE2, SERPING1, SERPINH1, SFRP1, SIL1, SLC1A5, SLC29A1, SLC35B2, SLC38A10, SLC38A5, SLC39A1, SLC39A10, SLC39A13, SLC39A6, SLC39A9, SLC4A2, SLC52A3, SLC9A1, SMO, SMOC1, SORL1, SPAG4, SPINK5, SPINT1, SPINT2, SPOCK1, SPPL3, SPRING1, SPRR1A, SPRR1B, SPRR2D, SPRR3, ST14, ST3GAL2, ST3GAL3, ST3GAL4, ST6GAL1, ST6GALNAC2, STIM1, STIMATE, SUCO, SULF2, SUN1, SUSD5, SYPL1, TACSTD2, TAPBP, TCTN3, TENM2, TENM3, TEX36, TFRC, TGFBR1, TGFBR2, TGOLN2, THBS1, THBS2, THSD4, TM2D3, TM9SF4, TMED10, TMED2, TMED3, TMED4, TMEM123, TMEM132A, TMEM165, TMEM230, TMTC3, TNFRSF10B, TNFRSF14, TNFRSF21, TNFRSF6B, TP53I13, TPST1, TPST2, TRUB2, TXNDC11, TXNDC5, UGGT1, ULBP2, ULBP3, UXS1, VCAN, VLDLR, XXYLT1, XYLT1, XYLT2, YIPF3

Column: 41467_2022_33806_MOESM5_ESM.xlsx-GALNT14_TargetList-Gene
Caption: clones of the individual GalNAc-T KOs, were subjected to an isobaric labeling-based quantitative glycoproteomics approach**2**  Supplementary Dataset 2
Genes (23): ADAMTS1, ANPEP, CD44, CD9, CLPTM1, CNTN1, GALNT5, GPR107, HSPA5, HYOU1, ITGA3, ITGA6, ITGB1, LAMB1, LAMC1, MIA3, PDIA3, SERPINH1, SORL1, ST14, SUN1, THBS1, TNFRSF21

Column: 41467_2022_33806_MOESM5_ESM.xlsx-GALNT18_Glycoproteome-Gene
Caption: clones of the individual GalNAc-T KOs, were subjected to an isobaric labeling-based quantitative glycoproteomics approach**2**  Supplementary Dataset 2
Genes (573): A2ML1, ABI3BP, ADAM10, ADAM15, ADAM9, ADAMTS1, ADAMTS7, ADAMTSL1, ADM, AEBP1, AGR2, AGRN, AKAP1, ANGPTL4, APLP2, APOE, APOL1, APP, ARB2A, AREG, ARSA, ARTN, ASPH, ATF6B, ATP1B1, ATRN, AUP1, B2M, B3GALNT1, B3GALT6, B3GAT3, B3GNT9, B4GALNT3, B4GALT1, B4GALT2, B4GALT3, B4GALT4, B4GALT7, BACE2, BASP1, BCAM, BCAP29, BET1, BMP1, BMPR1A, BPNT2, BSG, C11orf24, C19orf33, C1GALT1, C5orf15, CALCRL, CALU, CAMP, CANT1, CANX, CCBE1, CCDC126, CCDC134, CCDC47, CCDC80, CCN2, CD164, CD320, CD44, CD46, CD59, CD68, CD9, CD99, CD99L2, CDC50A, CDCP1, CDH13, CDH3, CELSR1, CGREF1, CHPF, CHPF2, CHST11, CHST12, CHST14, CHST15, CHSY1, CHSY3, CKAP4, CLCA2, CLK2, CLN3, CLPTM1, CLSTN3, CNPY2, CNPY3, CNTN1, COL12A1, COL17A1, COL18A1, COL27A1, COL4A1, COL4A2, COL5A3, COL7A1, COX18, CPD, CPLANE1, CREB3L4, CRELD1, CRIM1, CSGALNACT2, CST3, CTC1, CTNS, CTSC, CTSD, CUTA, CX3CL1, CYB5D2, DAG1, DCBLD1, DCBLD2, DDOST, DDR1, DIPK1A, DIPK1B, DKK1, DKK3, DMKN, DNAJC15, DSC3, DSE, DSG2, DSG3, EBAG9, EBP, ECM1, EDN1, EFCAB14, EFNA1, EFNB1, EFNB2, EFNB3, EGFR, EIF2AK3, EMB, ENDOD1, ENG, ENTPD6, EPHA1, ERAP1, ERAP2, ERGIC2, ERGIC3, ERLEC1, ERLIN2, ERO1A, ERP44, EXT1, EXT2, EXTL2, EXTL3, F11R, F2RL1, F3, FAM174A, FAM20C, FAM3A, FAM3C, FAS, FAT1, FAT2, FBN2, FCRLA, FGFBP1, FGFR3, FICD, FJX1, FKBP11, FKRP, FLRT2, FLRT3, FN1, FNDC10, FRRS1, FSTL1, FUT8, FXYD5, FZD3, FZD6, GAL3ST4, GALNT1, GALNT10, GALNT11, GALNT12, GALNT14, GALNT2, GALNT3, GALNT5, GALNT6, GALNT7, GANAB, GAS6, GASK1B, GCNT1, GGCX, GINM1, GLCE, GLG1, GLT8D1, GNPTAB, GNPTG, GOLIM4, GOLM1, GOLM2, GORASP2, GPC1, GPR107, GPR108, GPR157, GPX8, GRAMD2B, GRN, GXYLT1, GXYLT2, H1-7, HBEGF, HEG1, HEPHL1, HILPDA, HLA-C, HPX, HS2ST1, HS6ST1, HSP90B1, HSPA5, HSPG2, HYOU1, ICAM4, IGF1R, IGF2R, IGFBP2, IGFBP6, IGFBP7, IGSF8, IKBIP, IL15RA, IL6ST, INHBA, ITGA3, ITGA5, ITGA6, ITGAV, ITGB1, ITGB4, ITGB5, ITGB6, ITIH4, JAG1, JMJD1C, KCNQ5, KIAA0319L, KIAA1549L, KIAA2013, KIRREL1, KITLG, KRT5, KRTDAP, LAD1, LAMA3, LAMA5, LAMB1, LAMB3, LAMC1, LAMC2, LAMP1, LAMP2, LAMP3, LARGE2, LAS1L, LDLR, LGALS3BP, LIPG, LMAN1, LMAN2, LNPEP, LNPK, LRFN3, LRIG1, LRP1, LRP10, LRP11, LRP4, LRP8, LRPAP1, LRRC8A, LRRC8D, LRTOMT, LSR, LTBP1, LTBP2, LTBP3, LY6E, LYPD3, LYPD6B, LYSMD3, MAN1A1, MAN1A2, MAN1B1, MAN2A1, MAN2A2, MAN2B2, MANBA, MANEA, MAPK10, MATN2, MAVS, MBTPS1, MCAM, MCFD2, MEGF9, MESD, METTL21C, MFSD12, MGAT1, MGAT2, MGAT4B, MGAT5, MIA3, MINPP1, MMP14, MMP15, MOGS, MPV17L2, MRC2, MST1R, MTDH, MXRA5, MYBBP1A, MYDGF, MYO18A, NCEH1, NDST1, NECTIN1, NECTIN2, NECTIN3, NENF, NID1, NLGN2, NLGN4X, NMB, NOLC1, NOMO2, NOTCH2, NPC1, NPNT, NRG1, NRP1, NRP2, NSG1, NT5E, NTM, NUCB1, NUCB2, NUCLEOLIN, OLFML2A, OS9, P3H1, P3H2, P4HA1, P4HB, P4HTM, PAM, PCSK1N, PCSK9, PDCD1LG2, PDGFA, PDIA3, PDIA4, PDIA6, PDPN, PERM1, PEX13, PGAP6, PI3, PIGO, PIK3C3, PLAU, PLOD1, PLTP, PLXNB1, PNPLA6, PODXL, POFUT3, POFUT4, POMC, POMGNT1, POSTN, PPARA, PPIB, PPM1L, PRCP, PRKCSH, PRNP, PROM2, PRRG1, PRRG4, PSAP, PTGFRN, PTGS2, PTHLH, PTK7, PTPRA, PTPRG, PTPRZ1, PTTG1IP, QPCTL, QSOX1, QSOX2, RABGAP1, RFNG, RGMB, RIN3, ROBO1, ROR1, ROR2, RPL24, RPN1, RPN2, RRBP1, RTN4R, RTN4RL1, RXYLT1, S1PR1, SAMD9L, SBSN, SCAP, SDC1, SDC3, SDC4, SDF2L1, SDF4, SDK2, SEC16A, SEL1L, SEL1L3, SELENOS, SELENOT, SEMA4B, SEMA4D, SERINC3, SERPINB2, SERPINE2, SF1, SFRP1, SHISA5, SHROOM3, SIGLEC10, SIL1, SLC10A3, SLC1A5, SLC22A17, SLC29A1, SLC2A10, SLC30A6, SLC35B2, SLC37A1, SLC38A10, SLC38A5, SLC39A1, SLC39A10, SLC39A13, SLC39A6, SLC39A9, SLC44A1, SLC52A3, SLC61A1, SLC9A1, SLC9D1, SMIM3, SMO, SMOC1, SORL1, SPINK5, SPINT1, SPINT2, SPOCK1, SPPL3, SPRING1, SPRR1A, SPRR1B, SSR2, ST14, ST3GAL2, ST3GAL3, ST6GAL1, ST6GALNAC1, ST6GALNAC2, STAU1, STIM1, STIMATE, SUCO, SUMF2, SUN1, SYPL1, TACSTD2, TAPBP, TCTN3, TENM2, TENM3, TFRC, TGFBR2, TGOLN2, THBS1, THBS2, THSD4, TM2D3, TM9SF1, TM9SF4, TMCC1, TMED10, TMED2, TMED5, TMED7, TMED7-TICAM2, TMEM123, TMEM131, TMEM132A, TMEM154, TMEM161A, TMEM165, TMEM230, TMEM59, TMTC3, TMX1, TMX4, TNFRSF10A, TNFRSF10B, TNFRSF10C, TNFRSF10D, TNFRSF14, TNFRSF21, TNFRSF6B, TP53I13, TPP1, TPST1, TPST2, TRUB2, TSC2, TSHB, TSKU, TULP4, TXNDC11, TXNDC15, TXNDC5, UGGT1, UGGT2, ULBP2, ULBP3, UST, UXS1, VASN, VCAN, VEZT, VLDLR, VWA1, XG, XRCC1, XXYLT1, XYLT1, XYLT2, YIPF3, ZFAND4, ZNF121, ZNF831

Column: 41467_2022_33806_MOESM5_ESM.xlsx-GALNT18_TargetList-Gene
Caption: clones of the individual GalNAc-T KOs, were subjected to an isobaric labeling-based quantitative glycoproteomics approach**2**  Supplementary Dataset 2
Genes (17): CD9, CDCP1, CDH3, DSG2, FGFBP1, IGFBP2, ITGA3, ITGA5, LAMC1, LAMC2, LTBP1, MAN1A1, NRP2, PGAP6, SLC30A6, ST14, TMCC1
